Paper: PMC12092741 (part 2 of 8)
Gene lists read by software from the paper's tables and supplementary files (Rummagene). Names were converted to human gene symbols, whatever the organism studied; row order is not kept.

Column: 41467_2025_59333_MOESM6_ESM.xlsx-Supplementary_Data_4-Unnamed_35
Genes (877): AANAT, ABCA4, ABHD15, ABHD16A, ABHD17C, ABO, ACACB, ACAP3, ACAT1, ACOX2, ACTG1, ADAMTS3, ADAP1, ADCY9, ADGRA2, ADGRB2, ADM5, ADORA2A, ADORA2B, AEBP1, AGAP2, AHDC1, AHNAK, AKAP8L, ALPK3, AMOTL1, AMZ1, ANGPT1, ANK1, ANKDD1A, ANKFY1, ANKRD11, ANKRD33B, ANKRD34A, ANKS3, ANP32B, AP2A2, APCDD1, AQP5, ARF5, ARG2, ARHGAP12, ARHGDIA, ARHGEF10, ARHGEF17, ARID3A, ARID5A, ARMC2, ARMH1, ARPP19, ARSG, ARSI, ASB2, ASPRV1, ASPSCR1, ATAD3C, ATG16L2, ATOX1, ATP10A, ATP1A3, ATP6V0A2, ATP6V0E1, ATP8B3, AVP, AVPR1B, B3GALT4, B4GALT7, BAG3, BAHCC1, BAHD1, BCAT1, BCL2, BCL7C, BCL9L, BCO1, BEST4, BFSP1, BHLHE41, BICRA, BLK, BLTP2, BMAL2, BMP2, BMP6, BMPR1A, BTBD18, BTBD19, BTBD2, BTBD8, C10orf95, C1R, C1orf21, C1orf216, C8orf58, CACNA2D1, CACNA2D4, CALB1, CALHM1, CALM1, CAMKMT, CAMP, CAPN8, CARS2, CAVIN1, CBARP, CBLN4, CBR4, CBX7, CCDC102A, CCDC102B, CCDC149, CCDC177, CCDC85C, CCDC88C, CCDC92, CCDC97, CCDC9B, CCL16, CCN2, CCR1, CCR7, CD300E, CD48, CD6, CD84, CD9, CDC42BPB, CDC42BPG, CDC42EP4, CDCP2, CDH1, CDIP1, CDT1, CEBPE, CEL, CENATAC, CEP128, CERS4, CGN, CHCT1, CHD6, CHMP4C, CHRD, CHRNA5, CHST12, CHST15, CHST3, CIBAR1, CILP, CIT, CLDN15, CLEC3B, CLN8, CMIP, CMTM8, CNOT12, CNPPD1, COBL, COL15A1, COL18A1, COL1A1, COL23A1, COL26A1, COL9A2, CPEB4, CPLANE1, CPNE2, CPXM1, CRIM1, CROCC, CRYBA4, CRYL1, CSAD, CSF2, CTSZ, CYFIP1, DAB2IP, DCC, DCHS1, DCTN6, DDIT4, DEFB124, DENND3, DHCR24, DHRS11, DHRS3, DHX37, DLK1, DNAH17, DNAI2, DNHD1, DOCK10, DOCK5, DOCK6, DOP1B, DOT1L, DPM2, DPYSL5, DRC1, DRC9, DSCAML1, DUOX2, EBF1, EBF2, ECE1, EDEM1, EFCAB11, EFNB1, EHBP1L1, EHD1, ELL3, ELOVL2, EMC1, EMP1, EMP2, EPAS1, EPHA2, EPHB3, EPHX1, ERF, ERN1, ETS1, ETV6, EXD3, EZH1, F12, FA2H, FAAP20, FAM110B, FAM163A, FAM180B, FAM53B, FAM8A1, FAT1, FAT3, FBLN5, FBN1, FBRSL1, FBXL18, FBXL7, FBXO17, FBXO27, FCHSD1, FEM1A, FEV, FEZ1, FGD5, FGF18, FITM2, FLI1, FLOT1, FLT1, FMNL1, FNDC5, FOS, FOXI2, FOXJ1, FOXK1, FOXK2, FREM1, FRS3, FRY, FSCN1, FSTL1, FSTL3, GAK, GAL3ST2, GALK1, GALNT2, GALNT6, GALR3, GBGT1, GCNT2, GCNT3, GDPD5, GEMIN5, GGT1, GJD3, GLI2, GLIS1, GLIS3, GLS, GMDS, GMPR, GNA12, GNA15, GNG7, GOLGA3, GOLIM4, GP1BA, GP5, GP9, GPR142, GPR157, GPR65, GPS2, GRIK5, GRIN2C, GRK5, GSS, GUCY2D, GULP1, HACL2, HAL, HDAC4, HEG1, HMHB1, HOXA10, HOXA7, HOXB2, HOXB3, HRCT1, HS6ST1, HSD17B8, HSPB1, HSPG2, IFI35, IGF1R, IGFBP4, IGSF9B, INA, INO80E, INPP5A, INTS15, IRF8, IRS1, IRS2, ISG20, ISG20L2, ITLN1, ITPRIP, JAK3, JCAD, JMY, JTB, KAZALD1, KCMF1, KCNH3, KCNIP1, KCNN1, KCNS1, KCTD12, KDM4C, KIAA0513, KIF13B, KIF5A, KLF11, KLF13, KLHDC8B, KLHL30, KRT8, L3MBTL4, LAMA5, LARGE2, LARS2, LASP1, LCN6, LDLRAD1, LENG8, LETM1, LGALS2, LIMD1, LIN9, LINGO3, LMF1, LMO4, LMTK1, LONP1, LOXL4, LPAR3, LPCAT1, LPIN1, LPP, LRMDA, LRP4, LRP5, LRP6, LRRC71, LRRC8B, LRRK1, LSM4, LY6G5C, LZTS2, M1AP, MACF1, MAFK, MAML3, MAN1C1, MAN2A2, MAP1A, MAP3K14, MAP3K6, MAP4K2, MAP6D1, MAP7, MAST3, MBD3, MBOAT2, MCCC1, MCCD1, MCM2, MCTP1, MDN1, MECOM, MED12, MEGF6, MERTK, METAP1D, METRNL, METTL24, MGAT3, MGAT5, MIEF1, MIER2, MLLT1, MMACHC, MMP11, MMP28, MOB3A, MRPL23, MRTFA, MSMP, MT2A, MTA1, MTA3, MTCL2, MTF1, MTSS1, MTSS2, MUC6, MUCL3, MXD4, MYCN, MYH10, MYH6, MYLK4, NAB2, NADSYN1, NAGLU, NBEA, NCAM2, NCLN, NDFIP1, NDST1, NDUFS5, NEDD9, NEIL1, NEURL1B, NEURL3, NFIX, NIPSNAP1, NLK, NLRC3, NLRC5, NLRP6, NMUR1, NOL12, NOTCH1, NOX3, NPDC1, NPHP4, NPTXR, NR2F6, NR5A1, NRARP, NRBP2, NRL, NRSN2, NT5C, NT5C3B, NUDT18, NUDT8, NXN, OAF, OAT, OBSCN, ORAI1, ORAI3, OSBP, OSBPL6, OXT, P2RX7, P3H3, P4HB, PADI1, PAG1, PARD3, PAX1, PBX2, PCDH12, PCSK2, PCSK5, PDCD1, PDE4DIP, PDLIM1, PDS5B, PDXK, PDZD2, PDZD9, PEX14, PFKFB4, PGD, PGLYRP4, PGS1, PHETA2, PHIP, PHYKPL, PIEZO1, PIGR, PIK3CD, PIK3R1, PIK3R2, PINK1, PIP5K1B, PITPNA, PITPNM2, PIWIL3, PKNOX2, PLAAT4, PLCL2, PLD6, PLEKHA6, PLEKHA7, PLEKHG1, PLEKHH1, PLPPR3, PLXND1, PNMA8B, PNMT, PNOC, PNPLA2, POLE, POR, POU2F2, POU3F3, PPARGC1B, PPL, PPP1R10, PPP1R13B, PPP1R14A, PPP1R27, PPP1R3E, PPTC7, PRDM11, PRICKLE1, PRKAG2, PRKAR2B, PROKR1, PROX1, PRPF6, PRPF8, PRPH2, PRRT3, PRTFDC1, PRXL2A, PSD3, PTDSS2, PTGDR, PTGDR2, PTGDS, PTH1R, PTMS, PXDC1, QTGAL, RAB11FIP4, RAB17, RAB20, RAB37, RAB40C, RAC2, RAD21, RADIL, RAI1, RALA, RALGDS, RAMP1, RANBP17, RARG, RASA3, RAVER1, RBM20, RBPMS2, RCC2, REEP4, RENBP, RFLNA, RFTN1, RFX1, RGCC, RGS14, RGS17, RHBDL3, RHOD, RHOU, RILP, RIN2, RIN3, RIPOR1, RMND5B, RNASE10, RNASE2, RNF11, RNF144B, RNF166, RNF208, RNF220, ROBO1, ROBO4, RPH3AL, RPS6KA2, RPS6KL1, RRM2, RSPH1, RSPRY1, RUNX3, RXRA, S100A10, S100A7A, S100P, SAMD11, SAMD14, SAMD7, SAPCD2, SBNO2, SCAP, SCIMP, SCMH1, SCRT2, SDC3, SEC16A, SEMA4C, SEMA6B, SERP2, SERPINF1, SETD1A, SETD1B, SFSWAP, SGK1, SGSH, SH2D7, SH3BP1, SH3BP4, SH3BP5L, SH3PXD2A, SH3PXD2B, SH3RF2, SH3RF3, SHB, SHC4, SHFL, SHLD1, SHROOM2, SIX5, SKAP2, SKI, SKIDA1, SLC11A1, SLC19A1, SLC24A2, SLC25A20, SLC25A23, SLC25A30, SLC27A1, SLC27A3, SLC34A3, SLC35F3, SLC37A1, SLC38A9, SLC39A14, SLC40A1, SLC41A1, SLC43A1, SLC44A4, SLC45A1, SLC45A3, SLC45A4, SLC4A1, SLC51A, SLC60A1, SLC7A14, SLC7A5, SLC9A7, SLC9C1, SLIT1, SLX9, SMG9, SMO, SNAI3, SND1, SNED1, SNPH, SNRNP70, SNRPE, SNX25, SOCS3, SOD3, SORCS2, SOX13, SOX15, SOX18, SP6, SPATS1, SPC24, SPEG, SPINDOC, SPIRE2, SPNS2, SPTB, SPTBN5, SPTLC3, SRF, SSR1, ST3GAL2, STAB1, STARD10, STMN3, STX1B, SUFU, SUSD6, SYCN, SYDE2, SYNE3, SYNJ2, SYNPO2L, SYT6, SYT8, SYTL3, TAF10, TAFA1, TBATA, TBC1D16, TBC1D24, TBCD, TBL1XR1, TBX10, TBX6, TCAP, TCEA2, TCEA3, TCF15, TCN2, TEAD3, TECPR1, TECPR2, TELO2, TERF2IP, TEX101, TEX30, TFAP2E, THAP3, TIE1, TINAGL1, TKFC, TLE2, TLN2, TLR9, TM4SF5, TM7SF2, TMC8, TMCC2, TMEM102, TMEM132E, TMEM163, TMEM200B, TMEM229B, TMEM243, TMEM256, TMEM63C, TMX1, TNFRSF1A, TNS3, TNXB, TOLLIP, TOP1MT, TOR4A, TP53INP2, TP53RK, TPM4, TRABD, TRAF1, TRAF2, TRAF3IP3, TRAP1, TRHR, TRIB1, TRIM11, TRIM15, TRIM72, TRIO, TRNP1, TRPM2, TRPM5, TRPV3, TSBP1, TSC22D1, TSKU, TSPAN2, TSPAN5, TTC7A, TTC7B, TTI1, TTLL4, TUBB, TUBB1, TVP23A, UBASH3B, UBE2Q1, UBE2Z, UBE4A, UBR5, ULK3, UNC79, UNKL, UROD, USP10, USP42, USP48, USP7, UST, UTP25, VAC14, VANGL1, VARS1, VAV1, VPS37B, VTI1A, VWA7, WASHC4, WDR27, WDR45B, WDR70, WLS, WNK1, WRAP73, XKR5, XKR6, XYLT1, YPEL4, ZAP70, ZBED4, ZBTB12, ZBTB42, ZBTB47, ZBTB48, ZBTB7A, ZBTB7B, ZC3H12A, ZC3H12C, ZC3H3, ZC3HAV1L, ZCCHC14, ZCWPW1, ZDHHC1, ZFPM1, ZFPM2, ZFR, ZFYVE21, ZFYVE28, ZHX2, ZIC1, ZMIZ1, ZNF267, ZNF304, ZNF366, ZNF516, ZNF598, ZNF608, ZNF609, ZNF710, ZNF740, ZNF76, ZNF783, ZNF791, ZNHIT1, ZNRF1, ZSCAN25, ZZEF1

Column: 41467_2025_59333_MOESM7_ESM.xlsx-Supplementary_Data_5-Unnamed_33
Genes (227): ABCA4, ACAP3, ACOX2, ADGRA2, ADIPOQ, ALDH3B1, ARHGEF17, ASPSCR1, ATAD3C, ATP6V0E1, AVP, AVPR1B, BAHCC1, BCL9L, BCO1, BGLAP, BLVRA, C1orf21, CABP4, CAPN8, CASTOR1, CBFA2T3, CCDC88C, CD6, CDC42BPG, CDH5, CDIP1, CEP128, CETP, CHD7, CLDN15, CLEC3B, CNGB1, COL5A1, CPEB3, CRHBP, CRIM1, CSF2, CSRNP1, CXCL3, CXXC5, DAP, DCUN1D1, DENND5A, DGKD, DNAAF5, DNAI2, DUSP7, EFCAB11, EHD4, EMP1, EPHA2, ESAM, ETS2, EVPL, EZH1, FAR2, FARS2, FAT3, FAXDC2, FBN1, FEZ1, FGD5, FGFBP2, FLI1, FMNL1, FMNL2, FNIP2, FOXJ1, GAS2L2, GCLM, GLIS1, GNAI1, GNG2, GP9, GRK5, HACL2, HLF, HOXA7, HOXB2, HOXB3, HSPG2, HTRA3, IGF1R, IL27RA, INPP5A, IRF2, JAZF1, JCAD, KCNJ5, KDM4B, KIAA0586, KLHDC8B, LARGE2, LCK, LCN6, LDLRAP1, LENG8, LFNG, LMTK1, LOC728743, LPAR3, LRIG1, LRMDA, LZTS2, MAN1C1, MAP3K14, MECOM, MED12L, METTL22, METTL8, MLLT3, MMP28, MT2A, MTA1, MYCN, MYH10, NAPA, NHERF1, NID1, NR2F6, NYNRIN, OGFR, OR13A1, PACS1, PALS1, PARP12, PBX1, PCDH12, PCSK5, PDGFRL, PDZD2, PHLDB3, PIEZO1, PIGS, PIK3CA, PIP5K1B, PLAAT4, PLEKHA6, PLXNA4, PPARGC1B, PPP1R16B, PPP3CC, PRXL2A, PTH1R, PXDC1, QRICH2, RAD51B, RAI1, RFTN1, RHBDL3, RIN2, RIPOR1, RNF220, ROBO4, RPS6KA2, RSBN1L, SCFD2, SCOC, SDCBP2, SERPINE3, SGMS2, SH2D7, SH3BP4, SH3RF2, SH3TC1, SH3TC2, SHB, SIK3, SKI, SKIDA1, SLC12A8, SLC12A9, SLC22A5, SLC25A28, SLC41A1, SLC9A1, SLC9A7, SNAP47, SND1, SNED1, SOCS2, SORL1, SPTBN5, STAB1, STK40, SVIL, SYNGAP1, SYNJ2, TACC1, TAL1, TAMALIN, TARS3, TBX6, TCAP, TCEA2, TIE1, TINAGL1, TLE2, TMEM17, TMEM45B, TNRC18, TNS1, TNS3, TPM4, TRABD, TRAK2, TRIO, TSPAN2, TTC33, TUBB1, TXNRD1, UVRAG, VARS1, VTI1A, VWA7, VWF, XXYLT1, ZAP70, ZBTB38, ZBTB7B, ZFAND3, ZFPM1, ZFYVE21, ZMIZ1, ZNF608, ZNF609

Column: 41467_2025_59333_MOESM8_ESM.xlsx-Supplementary_Data_6-Unnamed_33
Genes (1272): AACS, AAK1, ABCA3, ABCA4, ABCC2, ABHD15, ABHD8, ABTB2, ABTB3, ACADS, ACAP3, ACAT1, ACSF2, ACSL1, ACSL5, ADAM11, ADAM19, ADAM30, ADAP1, ADAT1, ADCY7, ADCY9, ADGRA2, ADGRB1, ADGRD1, ADGRG7, ADORA2A, AEBP1, AFF3, AGGF1, AHCY, AHDC1, AIM2, AIP, ALOX12, ALOX5, ANGPT4, ANK1, ANKDD1A, ANKFY1, ANKLE2, ANKRD11, ANKRD33B, ANKRD34B, ANKRD46, ANKS1A, ANKS3, ANO7, ANTXR1, AOAH, AP2A2, AP3B1, APOBR, APOC2, APOC3, APOL6, AQP1, AQP2, ARAP1, ARF3, ARF5, ARHGAP1, ARHGAP22, ARHGAP31, ARHGEF10, ARHGEF17, ARID5A, ARL2, ARL8A, ARMC2, ARMH1, ARPC1B, ARPP19, ARRDC5, ARSG, ASAP1, ASCC1, ASGR1, ASPRV1, ATAD3C, ATAT1, ATG4D, ATL3, ATN1, ATP10A, ATP6V1B2, AVIL, AVP, B3GNT7, B4GALT5, BAHCC1, BAHD1, BAIAP2L1, BAZ1B, BCAT1, BCL2, BEGAIN, BFSP1, BHLHE40, BIK, BIN2, BLK, BNIP3, BORCS5, BRD1, BRF1, BSN, BTG2, BUB1, C11orf42, C1orf21, C1orf216, C2CD4B, C5AR2, CA6, CABIN1, CACNA2D4, CALHM1, CALHM3, CAMKMT, CAMP, CAMSAP2, CAMTA1, CAPG, CAPN1, CAPN10, CAPN15, CAPN8, CARS2, CASTOR1, CATSPERQ, CBARP, CBFA2T3, CBR4, CCDC102A, CCDC116, CCDC146, CCDC149, CCDC159, CCDC25, CCDC47, CCDC57, CCDC85C, CCDC88B, CCDC88C, CCDC92, CCIN, CCL16, CCL19, CCL22, CCL27, CCR1, CCR7, CCSER2, CD1D, CD38, CD48, CD5, CD72, CD81, CD84, CD93, CDA, CDC37, CDC42BPB, CDC42EP2, CDH15, CDH8, CDHR2, CDIP1, CDK2AP2, CDK3, CDKAL1, CEACAM16, CEBPB, CEBPE, CECR2, CELF6, CEP104, CEP72, CERK, CERS6, CFAP251, CFAP92, CGN, CHCHD5, CHI3L1, CHMP4C, CHMP7, CHRNA6, CHST11, CHST15, CHST3, CHSY1, CIB3, CIBAR2, CIT, CLASRP, CLEC9A, CLMP, CLN8, CLNK, CLPB, CLPTM1L, CLRN2, CMC1, CMIP, CNOT12, COA1, COL16A1, COL23A1, COL4A1, COL5A1, COL7A1, COL9A2, COPRS, COQ8A, COTL1, CP, CPEB4, CPNE2, CPNE6, CPQ, CPSF4L, CPSF6, CPT2, CREB3L2, CRIM1, CRISPLD2, CRTAC1, CRYL1, CSNK1G2, CSRNP1, CTSG, CTSZ, CUX2, CXCR5, CXXC5, CYBA, CYFIP1, CYGB, CYP4F3, CYRIA, CYTH3, DAGLA, DAPP1, DCAF4L1, DCDC2B, DCTN2, DCTPP1, DCUN1D2, DDB2, DDOST, DEFB1, DENND1A, DENND1C, DENND2D, DENND3, DFFB, DHRS11, DHRS7C, DHX37, DIDO1, DIP2C, DLEU7, DLL4, DMRTA2, DNAH10, DNAH17, DNAI1, DNAJC11, DNASE1L3, DNHD1, DOCK1, DOCK10, DOCK4, DOCK5, DOK2, DOP1B, DOT1L, DPM2, DPYSL2, DPYSL5, DQX1, DRC10, DRC9, DUOX2, DUS2, DUSP22, DUSP3, DYNC1LI2, DYNC2I1, EBF1, ECE1, EDEM1, EEF2, EEIG1, EEIG2, EFHD1, EFHD2, EFNA5, EFNB1, EFNB2, EGFL8, EHD1, EHD4, EHMT1, EIF3A, EIF4EBP2, EIF5A2, EIPR1, ELOVL2, ELOVL5, ELP3, EMC1, ENC1, ENO1, ENTHD1, ENTPD7, EP400, EPHA1, EPHA2, EPHA4, EPHB3, EPS15L1, EPS8L2, ERF, ERI1, ERICH1, ESPNL, ESRRA, ESYT2, ETS1, ETV6, ETV7, EVL, EXOC2, EXT1, EXTL3, F12, FADD, FAM120B, FAM135B, FAM13A, FAM180B, FAM193A, FAM20C, FAM53B, FAM91A1, FARS2, FAT1, FBF1, FBLN5, FBN1, FBRSL1, FBXL18, FBXL20, FBXL22, FBXL7, FCER2, FCGBP, FCRL3, FER, FFAR3, FGD4, FGD5, FGF22, FHAD1, FHIP2B, FITM1, FLOT1, FLT1, FLVCR2, FLYWCH1, FNBP1, FOLR3, FOXK1, FOXK2, FOXN3, FOXP1, FRMD4A, FRMD5, FRY, FTO, FURIN, FXYD4, G0S2, GABBR2, GAL3ST2, GALNS, GALNT12, GALNT2, GALNT6, GAS7, GATAD2B, GDPD5, GEMIN4, GET4, GGT1, GJB4, GLIS1, GLTP, GMDS, GMPR, GNA12, GNB1, GNG12, GNG2, GNG7, GOLGA3, GOLIM4, GP1BA, GP5, GP9, GPAT4, GPC6, GPR157, GPR161, GPR19, GPR37, GPR39, GPR4, GPR65, GRAMD4, GRK2, GRK5, GSAP, GSDMD, GSE1, GSR, GSTO1, GTF3C1, GTPBP1, GUCY2D, GUSB, GYG1, GZMB, H6PD, HADH, HAL, HAPLN4, HAUS6, HAVCR2, HCN4, HDAC1, HDAC4, HDC, HECTD4, HEG1, HEYL, HGFAC, HIBADH, HIVEP2, HK3, HLA-DMB, HLA-DOA, HLA-DOB, HMHB1, HOMER3, HOXA11, HPCAL4, HPS6, HRC, HS3ST3B1, HS6ST1, HSBP1, HSCB, HSD17B8, HTRA3, HTT, HUNK, IBA57, IBTK, ICAM3, IDNK, IFFO2, IFITM1, IFNGR2, IFT140, IFT25, IGF1R, IL10RB, IL19, IL1A, IL27, IL2RA, IL36A, IL36R, ILDR1, INHBC, INPP5A, IPO9, IQSEC1, IRAK2, IRF2, IRF8, ITGA2B, ITGA9, ITGAE, ITGB2, ITGB7, ITPKB, ITPR3, ITPRIP, JAM3, JARID2, JAZF1, JCAD, JSRP1, KAT6B, KCNE1, KCNG4, KCTD5, KDM4B, KEL, KIAA0319L, KIAA0513, KIAA1217, KIAA1549L, KIAA1614, KIF13B, KIF21B, KIF24, KIF7, KIN, KLF11, KLF13, KLF16, KLF3, KLHL3, KLHL33, KRT16, KRT17, KRT85, KRTAP19-4, KSR1, LAMA5, LAMC3, LAPTM5, LARP4B, LARS2, LASP1, LBH, LCK, LCP2, LDLRAD2, LEFTY2, LETM1, LFNG, LGALS3BP, LGALS4, LGALS9C, LIG1, LIMD1, LIMD2, LIME1, LIMK2, LINGO3, LMF1, LMTK1, LONP1, LOXL1, LOXL2, LPCAT1, LPIN1, LRFN1, LRG1, LRIG1, LRP1, LRP3, LRP5, LRP6, LRRC71, LRRC74A, LRRK1, LSM7, LSP1, LY6D, M1AP, MAFK, MAML2, MAML3, MAN2A2, MAP1LC3B2, MAP2K1, MAP2K2, MAP3K1, MAP3K14, MAP3K8, MAP7, MAPKAPK3, MAST3, MATN1, MBD3, MBD6, MCCC1, MCF2L2, MCM2, MED12, MEGF6, MEST, METAP1D, METRNL, METTL22, MFHAS1, MFSD6, MGAT5, MGMT, MICAL2, MIER2, MISO1, MLLT1, MLST8, MLXIP, MMP13, MMP17, MOB3A, MOB3B, MORC3, MORN1, MPG, MPP7, MPPE1, MRGPRD, MRM3, MRO, MRTFA, MT2A, MTA1, MTF1, MTHFD1L, MTSS2, MTURN, MUC2, MUS81, MVB12B, MYBPC3, MYCBP2, MYEOV, MYH10, MYH16, MYL3, MYLK2, MYLK3, MYO10, MYO16, MYO1A, MYO1H, MYO5C, N4BP1, N4BP3, NACC1, NACC2, NADSYN1, NAXD, NCLN, NDUFAF6, NDUFC2, NDUFS5, NEDD9, NEIL1, NFIX, NFRKB, NID1, NINJ2, NKG7, NLRC3, NLRC5, NMUR1, NOB1, NOC2L, NOD2, NOP53, NOSIP, NOTCH1, NOTCH4, NPEPL1, NPFF, NPHP4, NPM3, NQO2, NR5A1, NRBP2, NSMCE1, NSMCE2, NT5E, NTAN1, NTHL1, NTN1, NTPCR, NUB1, NUP153, NUP85, NUP93, NXN, NXPH1, NYNRIN, OR52K2, ORAI1, OSBPL6, OTUB2, OXER1, P2RX3, P2RX4, P2RX7, P4HB, PACC1, PACS1, PAG1, PAPSS1, PARD3, PARP16, PASK, PATL2, PCGF3, PCIF1, PCNX2, PCSK2, PCSK5, PCYT1A, PDCD1, PDCD11, PDE11A, PDE6A, PDGFRB, PDIA6, PDS5B, PDXK, PEA15, PEAK3, PELI2, PEX14, PEX5L, PFKFB2, PFKFB3, PFKFB4, PFKP, PGD, PGLYRP4, PGS1, PHACTR1, PHETA1, PHF20, PHKG1, PHLDB3, PHYKPL, PI4KB, PIEZO1, PIGL, PIGR, PIK3C2B, PIK3CD, PIK3R1, PIK3R2, PIK3R5, PIM3, PIP4K2A, PIP4P2, PIP5K1C, PITPNA, PITPNM2, PKD1L1, PLA2G15, PLAAT4, PLCD3, PLCH1, PLCH2, PLD2, PLEKHA6, PLEKHA7, PLEKHF1, PLEKHG1, PLEKHG4B, PLEKHM2, PLEKHO1, PLEKHO2, PLPPR3, PLXNA2, PLXNC1, PLXND1, PNOC, POLE, POR, POU2F2, PPARGC1B, PPM1F, PPP1R10, PPP1R27, PPP2R2A, PPP3R1, PPP6R2, PPTC7, PRAM1, PRDM11, PRDM2, PREP, PRICKLE4, PRKCA, PRKCZ, PRKRIP1, PRM3, PROKR1, PROX1, PRPF6, PRPF8, PRRC2A, PRRT2, PRRX2, PRSS36, PSCA, PTCRA, PTGER1, PTGFRN, PTGIR, PTPN14, PTPN6, PTPRCAP, PTPRE, PTPRN, PTX4, PXDC1, PXDN, PYM1, QTGAL, QTRT1, R3HDM2, R3HDM4, RAB11FIP4, RAB15, RAB20, RAB37, RAB3A, RAB40C, RAB7A, RAC2, RAD51B, RAD52, RAD9A, RADIL, RAI1, RALB, RALGAPA2, RAMP3, RANGAP1, RASA3, RASSF4, RAVER1, RBBP5, RBKS, RBM33, RCAN2, RCBTB2, RCC2, RCOR1, RCSD1, RDH5, RFTN1, RFX8, RGCC, RHOG, RIN2, RIN3, RINL, RIPOR2, RIPOR3, RNASE10, RNASE2, RNASE7, RNF11, RNF130, RNF144A, RNF208, RNF44, ROBO1, ROGDI, ROPN1L, RP1L1, RPN1, RPRD1B, RPS6KA1, RPS6KA2, RPS9, RRM2, RRM2B, RSPRY1, RTN4RL2, RTP3, RUNX3, RUVBL1, RXRA, RYBP, RYR2, S100A2, S100A5, S100A7A, S100A8, S100A9, S100P, SAC3D1, SAMD10, SAMD3, SAMD7, SATB1, SBF1, SBNO2, SCAF1, SCAF8, SCAMP2, SCAP, SCFD2, SCIMP, SCRG1, SDE2, SDK2, SEC16A, SEC16B, SECISBP2L, SEL1L3, SEMA5B, SEMA6B, SERINC5, SERP2, SERPINB13, SERPINF1, SERPINH1, SESN1, SETD1A, SETD1B, SETD7, SFSWAP, SFT2D3, SGK1, SGMS1, SH2B2, SH2B3, SH2D6, SH3BP4, SH3BP5L, SH3GL1, SH3PXD2A, SH3PXD2B, SH3RF3, SHANK1, SHANK3, SHLD1, SHROOM2, SHROOM3, SIN3B, SKAP2, SKI, SKIDA1, SLAMF6, SLC11A1, SLC16A3, SLC19A1, SLC1A2, SLC20A1, SLC25A18, SLC2A1, SLC2A12, SLC2A5, SLC36A1, SLC37A1, SLC38A12, SLC41A1, SLC43A1, SLC43A2, SLC45A1, SLC45A4, SLC47A1, SLC49A3, SLC4A11, SLC4A2, SLC51A, SLC60A1, SLC7A1, SLC7A14, SLC7A5, SLC9A1, SLC9C1, SLF1, SLIT1, SLX4, SLX9, SMAD3, SMAP2, SMCHD1, SMCO2, SMCO4, SMIM24, SNAP47, SNCG, SNRNP70, SNX25, SNX29, SOAT2, SOD3, SORCS2, SORL1, SOX13, SP140L, SPACDR, SPIDR, SPIN1, SPINDOC, SPIRE2, SPNS3, SPR, SPRED2, SPTB, SPTBN1, SPTBN5, SRF, SSH2, STAB1, STARD10, STARD3NL, STAT5A, STAT5B, STIMATE, STING1, STK10, STK32C, STK38L, STK39, STK40, STKLD1, STOML1, STX7, SUB1, SULT6B1, SUMO3, SUN2, SUSD6, SVIL, SYNE3, SYNGAP1, SYNJ2, SYNPO, SYNPO2L, SYT17, SYT6, SYTL3, TACC3, TAF4, TAF5L, TASP1, TBATA, TBC1D1, TBC1D10C, TBC1D16, TBC1D22A, TBC1D22B, TBC1D4, TBC1D9, TBCB, TBCD, TBL1XR1, TCEA3, TCERG1L, TECPR1, TECR, TENT5B, TERF2IP, TEX101, TEX12, TEX19, TEX30, TFR2, TG, TGOLN2, THEM5, THEM6, TIAM1, TICRR, TIMP2, TK2, TKFC, TLDC2, TLK1, TLN2, TLR9, TM4SF19, TM7SF3, TMC8, TMEM126A, TMEM131, TMEM163, TMEM201, TMEM217, TMEM240, TMEM243, TMEM256, TMEM266, TMEM33, TMEM40, TMEM52B, TMEM53, TMEM63A, TMX1, TNF, TNFAIP8, TNFRSF10A, TNFRSF10C, TNFRSF11A, TNFRSF1B, TNFRSF21, TNFSF10, TNIP1, TNRC18, TNS3, TNXB, TOGARAM2, TOLLIP, TOP1MT, TOR1A, TP53INP2, TP73, TPCN2, TPRA1, TRABD, TRAF1, TRAF2, TRAF3IP3, TRAM2, TRHR, TRIB1, TRIM11, TRIM15, TRIM22, TRIM26, TRIM27, TRIM40, TRIM8, TRIO, TRNP1, TRPM2, TRPM5, TRRAP, TSKU, TSNARE1, TSPAN18, TSPAN2, TSPAN32, TSSK4, TTC22, TTC38, TTC39C, TTC7A, TTC7B, TTLL4, TTYH3, TUBA4A, TUBGCP2, TULP1, TXK, UBALD1, UBE2F, UBE2N, UBE2O, UBE4A, UBIAD1, UBR2, UBR5, UCK2, UCP2, UNC13D, UNC5B, UNC79, UNKL, UPF1, UROS, USP22, USP40, USP48, UTP4, UVSSA, UXS1, VAC14, VARS1, VASP, VAV3, VIT, VKORC1L1, VMP1, VNN2, VOPP1, VPREB1, VPS25, VPS37B, VPS52, VSTM1, VTI1A, VTI1B, VWA3B, VWA5B1, VWA7, WDFY1, WDR20, WDR27, WDR33, WDR37, WDR45B, WDR70, WDR86, WDR90, WIPI1, WNT4, WRAP73, WWOX, XRRA1, XXYLT1, XYLT1, YJEFN3, YJU2B, YPEL2, YPEL4, YWHAG, YWHAQ, ZAP70, ZBTB12, ZBTB46, ZBTB47, ZBTB48, ZBTB7A, ZBTB7B, ZC3H12A, ZC3H18, ZC3H3, ZCCHC14, ZDHHC2, ZFAND2A, ZFPM1, ZFPM2, ZFR, ZFR2, ZFYVE28, ZHX2, ZKSCAN1, ZMIZ1, ZMYND10, ZNF185, ZNF19, ZNF212, ZNF217, ZNF337, ZNF366, ZNF423, ZNF469, ZNF48, ZNF516, ZNF589, ZNF664, ZNF687, ZNF689, ZNF7, ZNF710, ZNF775, ZNF777, ZNF783, ZNF786, ZNF791, ZNF827, ZNFX1, ZNHIT1, ZNRF1, ZP1, ZSCAN16, ZSCAN25, ZSCAN5B, ZSWIM6, ZZEF1
